Paper: PMC9270404
Source: Rummagene, which extracts columns of genes from supplementary tables. Genes are given as human symbols even where the study used another organism, and not in the table's order.

Column: 41598_2022_Article_15866.nxml--Unnamed_0
Caption: In recent years, research on immune checkpoints and tumor immunotherapy has continued to progress**2**  Mutual-exclusivity analysis between ALDOA and multiple-immune checkpoints in BRCA, LUAD and SKCMALDOAVSIRTNFSF4VTCN1CD27NT5ECD276CD40LGHHLA2ICOSLGTNFRSF4FGL1TNFRSF9TNFRSF18CTLA4ENTPD1PDCD1TMIGD2
Genes (28): NCR3 IDO1 ICOSLG VTCN1 FGL1 TNFRSF9 TMIGD2 MID1 TNFSF4 SIGLEC15 TNFRSF18 CD40 CD276 HHLA2 TNFSF9 LAG3 ICOS CD70 HAVCR2 TNFRSF4 PDCD1LG2 NT5E VSIR CD27 PDCD1 CD40LG CTLA4 TNFSF14

Column: 41598_2022_Article_15866.nxml--A
Genes (18): TNFRSF4 CD27 VTCN1 ENTPD1 ICOSLG CTLA4 TNFRSF9 TMIGD2 TNFRSF18 CD276 HHLA2 VSIR NT5E FGL1 ALDOA PDCD1 CD40LG TNFSF4
